Paper: PMC1636431
Gene lists read by software from the paper's tables and supplementary files (Rummagene). Names were converted to human gene symbols, whatever the organism studied; row order is not kept.

Column: nar_gkl654_Supplementary_table_S2_(Glauser_et_al).xls-Glauser_et_al_Table_S2-Unnamed_2
Caption: [Supplementary Data]
Genes (1122): AAK1, AARS1, AASS, ABAT, ABCA1, ABCB8, ABCC9, ABTB3, ACAA2, ACOT2, ADAM9, ADCY7, ADD1, ADGRG1, ADH1A, ADM2, ADORA1, AEBP2, AFG1L, AGFG1, AGO2, AKAP1, AKAP13, AKAP9, AKT2, ALDH18A1, ALDH1A3, ALDH5A1, ALG12, ALG13, AMACR, AMD1, AMOTL2, AMPD2, ANAPC1, ANK2, ANKMY2, ANKRD10, ANKRD24, ANKRD27, ANXA5, APBB2, APEX1, AREG, ARF4, ARF6, ARFRP1, ARG2, ARHGAP12, ARHGEF16, ARHGEF18, ARHGEF2, ARID1A, ARL15, ARL4A, ARL4C, ARL5B, ARL6IP5, ARMC6, ARNT2, ARPC5L, ARRDC4, ARVCF, ASB3, ASCC1, ATE1, ATF3, ATF7IP, ATG10, ATG4C, ATIC, ATL1, ATP10D, ATP1B1, ATP2B2, ATP5F1D, ATP7A, ATP8A1, ATR, AZIN1, B3GALNT1, B3GALT5, B3GALT6, BACE1, BACE2, BAG2, BAG3, BAMBI, BANP, BBC3, BBS2, BBX, BCKDHA, BCKDK, BCL3, BCL6, BCL7A, BCL7B, BET1L, BHLHA15, BICD1, BID, BIVM, BLOC1S6, BPHL, BTBD2, BTBD3, BTBD6, BTBD9, BTG2, BTRC, BZW1, CABP1, CACNB2, CAD, CALU, CARS1, CARTPT, CAST, CBARP, CBLB, CBR3, CBS, CBX4, CBX6, CCNB2, CCND2, CCNL1, CCNT2, CD200, CD24, CD2BP2, CD47, CDC23, CDC42SE2, CDH4, CDK10, CDK4, CDKN1A, CDON, CDR2, CDS2, CDYL, CEACAM1, CEBPB, CEBPD, CEBPG, CELF1, CELF6, CEP97, CGN, CHCHD5, CHFR, CHKA, CHL1, CHRAC1, CHST8, CIAO1, CITED4, CIZ1, CLASP2, CLDN7, CLEC11A, CLK4, CLN6, CLOCK, CLTB, CMAS, COBLL1, COL4A1, COL6A3, COX15, COX7A2L, COXFA4, CPEB3, CPEB4, CPLX2, CRADD, CRBN, CREB3L2, CREM, CRHR1, CRIP1, CRY1, CRYBA2, CRYBB3, CRYZ, CSRNP1, CSRP2, CTCF, CTDSP1, CTDSP2, CTH, CTNS, CTTNBP2, CUTC, CWC27, CXXC4, CYCS, CYP51A1, CYTH1, DACH2, DACT1, DAD1, DAGLA, DAND5, DAPK1, DAPP1, DBI, DBP, DCAF4, DCAF5, DCAF8, DCLK1, DCLRE1A, DDB2, DDIT3, DDX39A, DDX3X, DEGS1, DENR, DEPTOR, DERL2, DEXI, DFFB, DGCR8, DGUOK, DHRS1, DIO2, DIRAS2, DMAC2L, DMRTA1, DNAJA1, DNAJA3, DNAJB1, DNAJB4, DNAJC12, DNAJC30, DNER, DNMT3A, DPP7, DSC2, DST, DSTN, DTX3L, DUSP1, DUSP10, DUSP14, DUSP4, DUSP6, DYNLL1, EAF1, EBAG9, EBP, EDARADD, EEFSEC, EGFR, EGR1, EHBP1, EHD1, EHD4, EIF1AY, EIF2S2, EIF4A2, EIF4B, EIF4E2, EIF4EBP1, ELAC1, ELAVL4, ELK3, ELL2, ELMO2, ELMOD2, ELMOD3, ELP4, ENAH, ENO3, ENOX2, ENTPD7, EPC1, EPC2, EPRS1, EPS8, ERAL1, ERO1A, ESRRG, ESYT1, ETF1, ETV1, EXOC1, EXOC6, EYA1, EZR, F3, FAHD1, FANCL, FBP2, FBXL16, FBXL2, FBXL20, FBXL4, FBXO31, FBXO32, FBXO33, FBXW4, FBXW5, FCHSD2, FECH, FFAR2, FGF14, FGFR2, FIGNL1, FKBP5, FLNB, FLRT1, FLRT3, FOSB, FOSL2, FOXA1, FOXA2, FOXC1, FOXK1, FOXN3, FOXO3, FOXP1, FRMD4B, FTSJ1, FUNDC1, FUT1, FUT8, FZD3, FZD4, FZD6, FZD7, GABPA, GART, GCG, GCH1, GCNT1, GCNT2, GDE1, GEM, GEMIN6, GFM2, GIGYF2, GIMAP8, GIT1, GIT2, GJA9, GLA, GLCCI1, GLCE, GLIS2, GLIS3, GLS2, GLUL, GMDS, GMPR, GNA12, GNAI3, GNAS, GNG2, GNG4, GNPDA1, GNPDA2, GOSR1, GPAM, GPC1, GPD1, GPD2, GPHN, GPR137B, GPR85, GPRC5A, GPT2, GRB14, GRTP1, GSK3B, GTF2B, GTF2F1, GTF2H4, GTF2I, GTF2IRD1, GTPBP2, GUCY2C, GYG1, H2AC25, H4C9, HBEGF, HBP1, HDAC11, HDHD2, HERC4, HERPUD1, HIBCH, HIP1R, HLCS, HMG20A, HMGB3, HMGCLL1, HMOX1, HNRNPH2, HOMER1, HOOK2, HPCAL1, HPS3, HS1BP3, HS3ST2, HS6ST1, HSD3B7, HSDL2, HSPA1A, HSPA4, HSPB6, HSPH1, IARS1, IBTK, ICE2, ID4, IDH2, IDI1, IER2, IER3, IFRD1, IFT122, IFT27, IFT38, IFT57, IFT81, IKBKG, IL13RA1, IL1R1, IL6R, ILF3, IMPACT, ING4, INPP5B, INPP5E, INPP5F, INPPL1, INSIG2, INSM1, IRF6, IRS1, ISCA1, ITPK1, ITSN2, IVNS1ABP, JADE1, JADE2, JADE3, JDP2, JPH3, JPT1, JUNB, KAT2A, KAT6B, KAT8, KCMF1, KCNH2, KCNIP1, KCNK1, KCNMB2, KCTD13, KCTD15, KCTD2, KCTD6, KDELR2, KDELR3, KDM1A, KDM4A, KDM4C, KDM6B, KDSR, KIF12, KIF3A, KIRREL3, KLF3, KLF4, KLHL2, KLHL22, KLHL27, KLHL8, KRAS, KYAT3, LCK, LCORL, LCT, LEPROTL1, LGALS8, LHFPL2, LIMK2, LIMS1, LIN9, LINGO1, LMNA, LMO1, LMO4, LOXL2, LPGAT1, LPIN1, LPP, LRCH1, LRFN3, LRIG2, LRP12, LRRC1, LRRC20, LRRC8D, LRRK2, LRRN1, LSM10, LYPLAL1, LZTR1, LZTS2, MAFF, MAFG, MAGEH1, MAMDC2, MAN1C1, MAN2A1, MANBA, MANEA, MAP3K4, MAP4K3, MAPK12, MAPK4, MAPRE1, MARCHF5, MARCKS, MAT2A, MATR3, MBOAT7, MBTPS1, MCF2L, MCL1, MDC1, MDH1, MDM4, MED23, MED27, MEF2A, MELTF, METTL3, MFAP3L, MGAT2, MICU2, MIDN, MKNK1, MKNK2, MKRN1, MLH1, MLH3, MLLT10, MLXIPL, MLYCD, MMAA, MMD, MMD2, MMS19, MMUT, MPP7, MPV17, MRE11, MREG, MRPL1, MRPL10, MRPL57, MSH2, MSX1, MT3, MTA1, MTA3, MTBP, MTF1, MTG2, MTHFD2, MTHFR, MTHFS, MTIF2, MTRR, MTUS1, MUS81, MX1, MYC, MYO10, MYO18A, MYT1, NAGK, NAMPT, NAP1L2, NAP1L5, NCALD, NCOA1, NCOA4, NDRG1, NDRG4, NDUFC2, NECTIN2, NECTIN3, NEDD1, NEDD9, NEFL, NEK4, NEK7, NEO1, NFE2L1, NFIL3, NFIX, NFKB2, NFKBIZ, NFX1, NGLY1, NHLRC1, NIBAN1, NICN1, NIN, NIPA1, NIT2, NKIRAS2, NMNAT3, NOCT, NOL7, NOL8, NOLC1, NOS3, NOTCH1, NPRL3, NR1D2, NR4A1, NR4A2, NR4A3, NRIP3, NSD2, NSUN3, NT5C3A, NUDT13, NUDT7, NUDT9, NUP210, NUP37, NUP58, NUP93, NUPR1, NVL, ODC1, ODF2, OGA, OGT, OLFM1, OPA1, OPN3, OPRM1, OPTN, ORC5, OSBPL1A, OSBPL2, OTOP3, OTUB2, P2RY1, PACSIN1, PAK1, PAPSS2, PARD3, PARP11, PARP2, PARP8, PAX6, PAXIP1, PBX1, PCBP4, PCDH7, PCGF1, PCK2, PCLO, PCM1, PDCD2, PDCD4, PDCL3, PDE10A, PDE1C, PDE4B, PDE6D, PDE8A, PDIK1L, PDK1, PDK3, PDX1, PER1, PEX12, PEX5, PEX7, PGGT1B, PGM2L1, PGPEP1, PGRMC2, PHACTR1, PHF10, PHF14, PHF3, PHF7, PHTF2, PI4K2A, PIGA, PIGC, PIGH, PIGL, PIK3C2A, PIK3C3, PIK3R1, PIK3R3, PIM2, PIP5K1A, PIR, PITPNM2, PKIA, PLA2G2D, PLA2G6, PLAGL1, PLAT, PLCB4, PLEKHA2, PLIN2, PLK3, PLP1, PLP2, PLSCR4, PMP22, PMVK, PNP, PNPO, PNRC2, POLD1, POLR1D, POLR2L, POLR3C, POLR3E, POP5, POT1, PPARGC1A, PPAT, PPL, PPM1B, PPM1E, PPM1L, PPP1CC, PPP1R7, PPP2R1B, PPP2R2B, PPP3CA, PRCP, PRDX2, PREB, PRKAA1, PRKAB2, PRKACB, PRKAG2, PRKCI, PRLR, PRMT2, PRMT8, PRPSAP2, PSTK, PTGR2, PTGR3, PTP4A1, PTPRZ1, PTTG1, PXMP4, PXYLP1, QRSL1, QTRT1, RAB11FIP2, RAB22A, RAB28, RAB36, RAB39B, RABEP1, RABEP2, RABGAP1, RABGAP1L, RAD50, RAD51D, RAMP3, RANBP2, RANBP6, RAP1B, RARS2, RASGRF1, RASSF3, RASSF6, RBL1, RBL2, RBM12, RBM14, RBM15, RBMS2, RCAN2, RCAN3, RCOR3, RDH14, REEP6, REM2, REV3L, RGL3, RGS11, RGS17, RGS19, RGS2, RGS3, RGS4, RHPN2, RIF1, RIMS2, RING1, RLIM, RNASE4, RNF141, RNF157, RNF38, ROR1, ROR2, RORA, RPIA, RPL22, RPL36, RPP40, RRAGD, RRAS2, RRBP1, RRM2B, RSAD2, RSBN1, RUFY1, S100A10, S100A4, SAR1A, SAXO6, SBDS, SBF2, SBSN, SC5D, SCAF11, SCD, SCNM1, SCRN1, SCRN3, SDCCAG8, SDHAF3, SEC23A, SEC23B, SEC24A, SEC24D, SEC61A1, SEC63, SEH1L, SELENOK, SEMA4A, SEMA4F, SENP7, SENP8, SEPHS1, SERTAD1, SERTAD4, SESN1, SESN2, SESN3, SETMAR, SEZ6L, SFPQ, SFXN2, SGK1, SGO1, SGO2, SGPL1, SGTB, SHB, SHMT2, SHROOM3, SIAH1, SIAH2, SIPA1L2, SIRPA, SIRT5, SKIL, SLC10A3, SLC12A5, SLC12A6, SLC16A10, SLC16A3, SLC17A5, SLC19A1, SLC19A2, SLC1A4, SLC20A2, SLC23A2, SLC25A25, SLC25A29, SLC2A1, SLC2A5, SLC30A4, SLC30A7, SLC31A1, SLC35A1, SLC35A2, SLC35A5, SLC35C1, SLC35D1, SLC35D3, SLC35G1, SLC38A2, SLC38A4, SLC39A10, SLC3A2, SLC40A1, SLC43A2, SLC4A7, SLC66A2, SLC6A19, SLC6A9, SLC7A1, SLC7A2, SLC7A5, SLITRK6, SMAD5, SMARCA2, SMARCA5, SMARCB1, SMARCD2, SMC6, SMOC1, SMPD2, SMPDL3A, SNAPIN, SNCA, SNN, SNX13, SNX6, SOD3, SORBS1, SORL1, SOX11, SOX4, SP8, SPART, SPATA13, SPATA6, SPRY4, SQLE, SRL, SRSF2, SRSF3, SRSF5, SRSF7, SSPN, ST18, ST6GAL1, ST6GALNAC5, ST8SIA5, STAM, STARD5, STARD8, STAT3, STAT5A, STAT5B, STEAP1, STEAP2, STK11IP, STK32A, STK35, STOM, STRADB, STX1A, SUGCT, SULT4A1, SV2B, SVIL, SYNGR3, SYNPO, SYP, SYT4, SYT9, SYVN1, TAB1, TAF13, TAF15, TAF1B, TAGLN2, TAMALIN, TARS1, TBC1D5, TBC1D8, TBPL1, TC2N, TCEA1, TCEAL8, TCF4, TCTA, TES, TFB1M, TGFB3, THNSL1, THRSP, TIA1, TIGD2, TIMELESS, TIPARP, TJP2, TLE1, TLE3, TM7SF3, TMC7, TMED5, TMEM165, TMPO, TMSB4X, TNFAIP8, TNFRSF12A, TOB1, TOB2, TOM1, TOM1L1, TOMM70, TOP1, TOR1AIP2, TP53, TPM1, TPM4, TPP2, TRAK2, TRAPPC12, TRIB1, TRIB3, TRIM2, TRIM23, TRIM24, TRIM25, TRIM3, TRIM35, TRIP4, TRMT10B, TRPC1, TRPV2, TRUB2, TSPAN13, TSPAN15, TSPAN5, TTC14, TTC19, TTC9, TTF2, TTR, TTYH1, TUBA1C, TUBA4B, TUBB3, TUSC1, TWSG1, TXN2, UBAP2L, UBE2A, UBE2E2, UBE2J1, UGCG, UGDH, ULK2, UNC5B, UPB1, UPF3A, UPP1, USF2, USP10, USP11, USP22, USP25, USP3, USP38, USP46, UTP14C, VAT1, VCL, VEGFA, VIPR2, VLDLR, VPS11, VPS33A, VPS39, VSNL1, WDR11, WDR19, WDR35, WDR37, WDR45, WNT5A, WSB1, XPA, XPOT, YARS1, YEATS4, YPEL3, YPEL5, YWHAG, ZBTB10, ZBTB12, ZBTB14, ZBTB20, ZC3H6, ZCCHC7, ZDHHC14, ZDHHC17, ZDHHC7, ZFAND4, ZFP2, ZFP36, ZFP62, ZFP90, ZFYVE1, ZFYVE26, ZMYND8, ZNF250, ZNF318, ZWINT
